Paper: PMC11866579
Gene lists read by software from the paper's tables and supplementary files (Rummagene). Names were converted to human gene symbols, whatever the organism studied; row order is not kept.

Column: 12951_2025_3266_MOESM1_ESM.docx-0-Gene
Genes (13): GAPDH, GATA4, GATA6, GCG, MAFA, NEUROD1, NKX6-1, PAX4, PAX6, PDX1, PTF1A, SDC4, SOX9

Column: 12951_2025_3266_MOESM1_ESM.docx-1-Antibody
Genes (14): EPCAM, FOXA2, GATA4, ITGAV, MAFA, NANOG, NKX6-1, PDX1, POU5F1, SDC4, SOX17, SOX2, SOX9, YAP1
